Paper: PMC12431767
Source: Rummagene, which extracts columns of genes from supplementary tables. Genes are given as human symbols even where the study used another organism, and not in the table's order.

Column: medi-103-e39464.nxml-Table_2-Gene_ID; medi-103-e39464.nxml-Table_3-Characteristics
Genes (8): NME5 CHEK1 PYGL ABAT CLDN8 GPX3 PRKCQ SDC2
